Paper: PMC8379459
Gene lists read by software from the paper's tables and supplementary files (Rummagene). Names were converted to human gene symbols, whatever the organism studied; row order is not kept.

Column: main.nxml--Code
Caption: FGD. The information about those 8 involved experts and stakeholders can be seen in **Table 8**  The information about experts and stakeholders that involved in FGDFGD1FGD2FGD3FGD4FGD5FGD6FGD7FGD8
Genes (6): FGD1 FGD2 FGD3 FGD4 FGD5 FGD6
